Paper: PMC12046799
Gene lists read by software from the paper's tables and supplementary files (Rummagene). Names were converted to human gene symbols, whatever the organism studied; row order is not kept.

Column: 12943_2025_Article_2327.nxml-Table_1-Unnamed_0
Genes (24): RBM25, ZC3H12C, NR1H4, FOXD1, HNRNPC, KMT5C, SATB2, KHDRBS3, HOXB13, HOXC4, SRSF6, FMR1, MAGEB17, HOXC6, SRRM1, ELAVL2, ESRP1, KHDRBS1, HOXC8, ZNF83, PTF1A, PRAC1, FEZF1, PLAGL2

Column: 12943_2025_Article_2327.nxml-Table_2-Unnamed_0
Genes (28): GABRP, RNLS, PTGS2, PCMTD2, FABP1, LPO, CASP3, CPS1, DKK4, DUSP2, PRKAA2, DUSP4, SMPD1, REG1A, WIF1, TRIM29, GNG4, TCN1, DAND5, PLA2G4A, QPRT, LEFTY1, SPATA18, CYP11A1, MOCS1, CTSE, NTMT2, PCSK1N

Column: 12943_2025_Article_2327.nxml-Table_3-Unnamed_0
Genes (17): SLITRK6, NIPSNAP2, TMUB2, LY6G6D, MUC12, NRP1, DAB2, SPRR1A, TMEM63C, SPAG16, HM13, NKPD1, KRT23, MAST1, SPARCL1, CLDN8, MYOM3

Column: 12943_2025_Article_2327.nxml-Table_4-Unnamed_0
Genes (18): HLA-DMA, HLA-DRB5, HLA-DPA1, HLA-DRB1, CXCL17, HLA-E, SOCS6, HLA-DOA, ULBP2, HLA-C, HLA-DQB1, HLA-DOB, GZMA, HLA-DQB2, HLA-DPB1, HLA-B, HLA-F, HLA-DRA
